Paper: PMC10582093
Gene lists read by software from the paper's tables and supplementary files (Rummagene). Names were converted to human gene symbols, whatever the organism studied; row order is not kept.

Column: 41467_2023_42303_MOESM4_ESM.xlsx-Fig_3d-Fig_3d_ChIP-qPCR_input; 41467_2023_42303_MOESM4_ESM.xlsx-Fig_3e-Fig_3e_Real-time_RT-qPCR
Caption: Source Data
Genes (7): PPARG, CD163, IRF5, MRC1, CD38, CD80, CD86

Column: 41467_2023_42303_MOESM4_ESM.xlsx-Fig_3g-Fig_3g_Real-time_RT-qPCR
Caption: Source Data
Genes (7): MYC, PPARG, IRF5, CD38, CD163, CD86, CD80
